Paper: PMC4430024
Gene lists read by software from the paper's tables and supplementary files (Rummagene). Names were converted to human gene symbols, whatever the organism studied; row order is not kept.

Column: 12864_2015_Article_1511.nxml--Unnamed_0
Caption: NF-κB. We found 5 theoretical binding sites for the Rel subunit, and one for NF-κB**2**  GC content and TFBS for cofactors in datasetIRF1IRF2IRF3NFKB1NFKB2RELRELARELB
Genes (8): NFKB2, IRF2, RELA, IRF1, REL, IRF3, RELB, NFKB1
